Gene lists read by software from the paper's tables and supplementary files (Rummagene). Names were converted to human gene symbols, whatever the organism studied; row order is not kept.

Genes (10): AARS1, ALDH18A1, MCM3, NOL6, PDCD11, POLR1B, POLR3A, PWP2, SEC61A1, TP53
Column: 41598_2022_Article_6675.nxml--Gene_symbol
Caption: cytoHubba plugin was used to identify hub genes in this network and we obtained **1**  10 hub genesTP53PDCD11POLR1BMCM3SEC61A1PWP2NOL6ALDH18A1POLR3AAARS

Paper: PMC8847662
